Paper: PMC9689874
Source: Rummagene, which extracts columns of genes from supplementary tables. Genes are given as human symbols even where the study used another organism, and not in the table's order.

Column: genes-13-01959.nxml--Unnamed_1
Genes (7): TSPAN2 CPT1A PHGDH ZMIZ1 SLC1A5 SLC7A11 TXNIP
